Source: Rummagene, which extracts columns of genes from supplementary tables. Genes are given as human symbols even where the study used another organism, and not in the table's order.

Genes (13): CLCA1, DMBT1, FCGBP, LOC102723407, MUC12, MUC13, MUC17, MUC2, MUC4, MUC5B, MUC6, TFF3, ZG16
Column: v1.xml-Table1-Protein

Paper: PMC6435297
